Paper: PMC6176506
Gene lists read by software from the paper's tables and supplementary files (Rummagene). Names were converted to human gene symbols, whatever the organism studied; row order is not kept.

Column: 13059_2018_1543_MOESM1_ESM.docx-1-MTOR
Caption: After determining the target cells, single shot of near-infrared laser (**1**)  Supplementary notes, supplementary figures, and supplementary tables. (DOCX 19232 kb)
Genes (20): ABL2 AKT3 ALK AR ARID1A CTNNB1 DDR2 EPHA2 ERBB4 FANCD2 IDH1 IKBKE JAK1 KDM5B MCL1 NOTCH2 PARP1 PIK3R3 SF3B1 VHL

Column: 13059_2018_1543_MOESM1_ESM.docx-1-SETD2
Caption: After determining the target cells, single shot of near-infrared laser (**1**)  Supplementary notes, supplementary figures, and supplementary tables. (DOCX 19232 kb)
Genes (19): APC ATR DDR1 EPHA3 ESR1 FBXW7 FGFR3 FGFR4 FLT4 INPP4B KIT MAP3K1 MST1R PDGFRA PDGFRB PIK3CA PIK3R1 POLQ ROS1

Column: 13059_2018_1543_MOESM1_ESM.docx-1-IGF2R
Caption: After determining the target cells, single shot of near-infrared laser (**1**)  Supplementary notes, supplementary figures, and supplementary tables. (DOCX 19232 kb)
Genes (19): ABL1 BRAF CDK6 CDKN2A CDKN2B EGFR EIF4EBP1 EZH2 FGFR1 JAK2 KMT2C MET MYC PIK3CG PRKDC PTK2 SYK TLR4 ZNF703

Column: 13059_2018_1543_MOESM1_ESM.docx-1-NOTCH1
Caption: After determining the target cells, single shot of near-infrared laser (**1**)  Supplementary notes, supplementary figures, and supplementary tables. (DOCX 19232 kb)
Genes (18): ATM CCND1 CDK4 CDKN1B EMSY ERBB3 FGF3 FGF4 FGFR2 FOXM1 GATA3 KMT2D KRAS MEN1 MRE11 PAK1 PTEN RET

Column: 13059_2018_1543_MOESM1_ESM.docx-1-MDM2
Caption: After determining the target cells, single shot of near-infrared laser (**1**)  Supplementary notes, supplementary figures, and supplementary tables. (DOCX 19232 kb)
Genes (19): AKT1 AURKB BRCA2 CBFB CDH1 CTCF FLT3 FOXA1 IDH2 IGF1R IRS2 LTK MAP2K4 MAP4K5 NAV3 RB1 TBX3 TP53 TSC2

Column: 13059_2018_1543_MOESM1_ESM.docx-1-NCOR1
Caption: After determining the target cells, single shot of near-infrared laser (**1**)  Supplementary notes, supplementary figures, and supplementary tables. (DOCX 19232 kb)
Genes (19): AKT2 AURKA BRCA1 CCNE1 CDK12 EP300 ERBB2 GNAS INSR JAK3 NF1 NOTCH3 PTK6 RPS6KB1 RUNX1 SRC STK11 TOP2A TYK2
